Paper: PMC10268421
Source: Rummagene, which extracts columns of genes from supplementary tables. Genes are given as human symbols even where the study used another organism, and not in the table's order.

Column: 12873_2023_829_MOESM1_ESM.pdf-0-
Caption: generated or analysed during this study are included in this published article [and its **supplementary information files**]  Additional file 1: Supplementary File 1. CINAHL Search Strategy
Genes (5): RPS18, RPS19, RPS20, RPS21, RPS23
